Paper: PMC12865031
Gene lists read by software from the paper's tables and supplementary files (Rummagene). Names were converted to human gene symbols, whatever the organism studied; row order is not kept.

Column: 41467_2026_68822_MOESM1_ESM.pdf-1-Unnamed_0
Genes (6): INS ARHGEF10L BCL2 HTR6 IL36G GAPDH
